Paper: PMC12446363
Source: Rummagene, which extracts columns of genes from supplementary tables. Genes are given as human symbols even where the study used another organism, and not in the table's order.

Column: fpsyt-16-1562619.nxml-Table_4-Gene
Genes (9): DRD1 DRD2 HTR1A HTR2A MAOA OPRM1 OXTR SLC6A4 TPH2
